Paper: PMC8526722
Gene lists read by software from the paper's tables and supplementary files (Rummagene). Names were converted to human gene symbols, whatever the organism studied; row order is not kept.

Column: Table_2.docx-0-Gene; Table_3.docx-0-Gene_id
Caption: estimated using the 2−ΔΔCt method. The primers used in this research are listed in **Supplementary Table 2**  Primers used in PCR application  Click here for additional data file
Genes (6): HSBP1, CISD1, SAT1, GPX4, HMOX1, KEAP1

Column: fcell-09-735013.nxml--Gene
Caption: through the univariate Cox regression analysis and 17 genes were correlated with overall survival (**Table 1**)  The 17 significant prognostic genes revealed by univariate Cox regressionHMOX1GOT1SAT1HSBP1ATP5MC3KEAP1GPX4AKR1C3CISD1ACSF2CHAC1GCLMGCLCAKR1C1CBSCSHSPB1
Genes (17): AKR1C3, GPX4, AKR1C1, ACSF2, HSPB1, GOT1, GCLM, HMOX1, HSBP1, ATP5MC3, SAT1, KEAP1, CHAC1, CS, CBS, CISD1, GCLC
